Paper: PMC4002434 (part 2 of 5)
Source: Rummagene, which extracts columns of genes from supplementary tables. Genes are given as human symbols even where the study used another organism, and not in the table's order.

Column: pone.0095875.s013.xls-SC_NOR_24_hyper-threeUTR_regions_hg18
Genes (42): ADPRH, AQP5, AQP6, BCL11B, BTN3A2, CEACAM16, CEBPE, CHTF18, CIDEA, CRYBB2, CSNK1G2, CYP4F22, FLI1, FOXE3, GANC, GFAP, GNG13, IL2RB, ILRUN, LDB3, LPIN3, LRRIQ4, NEUROG1, NFIA, NRP1, OPRD1, PDE3B, PFKFB4, PIWIL4, PXN, RAB37, RBM47, S100A3, S1PR3, SHOC1, SLC35D3, SPN, SUPT3H, TGM2, TSLP, VCX3B, WASHC5

Column: pone.0095875.s013.xls-SC_NOR_24_hypo-promoter_regions_hg18
Genes (49): ACTR5, AGFG1, ALDH5A1, AP2A2, C9orf153, C9orf78, CD276, CD2AP, CLPB, CLPTM1, CPA1, DPY19L4, ETHE1, FABP7, GLS, GRK7, GTPBP10, H2AC6, ITGAM, KANK1, KCNG2, KCTD1, MICU3, MIDN, MILR1, MNMIP1, NTN4, OR13C2, PLA2G5, RPE, SEC24A, SLC25A32, SLC35F1, SPATA24, TAOK3, TARP, TEX2, THUMPD2, TIAM2, TMEM41B, UBE2O, USP20, UTP3, UTP6, ZNF169, ZNF43, ZNF839, ZSWIM1, ZSWIM8

Column: pone.0095875.s013.xls-SC_NOR_24_hypo-fiveUTR_regions_hg18
Genes (7): C9orf153, CDNF, ESR1, MNMIP1, SEMA5B, SFSWAP, TIAM2

Column: pone.0095875.s013.xls-SC_NOR_24_hypo-exon_regions_hg18
Genes (61): ABCC4, ACACB, ADAMTS6, AFDN, AKAP9, ANXA2, ATR, B4GALT5, BAZ2A, BTBD9, C9orf153, CDC40, CDNF, CPAMD8, CRNKL1, ESR1, FBXO10, FNBP1, HEATR5B, HEPHL1, HSD17B2, IL5RA, ITGAM, LRRIQ4, MEIOC, MNMIP1, NETO1, NLRP7, NLRP8, PCDH15, PDE10A, PWP1, RASGRF2, RIOK2, ROCK1, SART3, SCAF8, SEMA5B, SFSWAP, SLC12A3, SMYD1, SMYD4, SNRNP200, STAU2, STC1, STOX1, TDRD5, THADA, THNSL2, TIAM2, TMTC2, TPTE, UBA52, UTP6, WDR91, XPNPEP3, ZCCHC7, ZDHHC2, ZNF236, ZSWIM3, ZSWIM8

Column: pone.0095875.s013.xls-SC_NOR_24_hypo-intron_regions_hg18
Genes (433): AAMDC, ABAT, ABCC4, ABCD3, ABCG1, ABCG2, ABHD18, ABL1, ABLIM1, ACACB, ACAP2, ACP3, ADAM10, ADAM12, ADAMTS17, ADAMTS6, ADAMTS9, ADARB2, AFDN, AFF1, AFG2A, AJAP1, AKAP9, ALK, ANKRD26, ANKRD39, ANKRD55, ANKS1B, ANXA2, AP3B1, APBB2, APTX, AQP11, ARHGAP10, ARHGAP44, ARL15, ARMC8, ARPC3, ART3, ASTN2, ATP13A3, ATP6V1A, ATR, ATRNL1, B4GALT5, BAZ1B, BAZ2A, BCL2L13, BCL2L14, BFSP2, BOC, BTBD9, BUB1B, C2CD3, C9orf153, C9orf78, CA10, CACNA1D, CACNB2, CACNG3, CACNG8, CALN1, CAMKMT, CAMTA1, CAV1, CAV2, CBLL1, CCDC178, CCDC82, CCDC91, CCPG1, CD109, CDC40, CDH11, CDH18, CDKAL1, CDNF, CENPN, CERS5, CFAP299, CFAP61, CHD4, CHKA, CLBA1, CLNK, CNOT10, CNTNAP2, CNTNAP5, COL25A1, COL4A1, COL5A2, CPAMD8, CRK, CRNKL1, CSMD1, CTNNA3, CWF19L2, DAB1, DCAF1, DCAF13, DCAF7, DCDC1, DCHS2, DCUN1D2, DDHD1, DDX59, DENND2C, DENND5A, DIP2C, DNAAF4, DNAI7, DNAJC3, DOCK4, DPP6, DPY19L4, DSCAM, DST, EEA1, EEF1AKMT1, EEPD1, EIF4G3, ELF2, EMX1, ENAH, ENTPD1, EPB41L4A, EPHA4, ERC1, ERCC6, ERP29, ESR1, ETV6, EXOC4, FAM149B1, FAM169A, FAM184B, FAM185A, FAM3B, FANCM, FAT1, FAT3, FBXO10, FBXO11, FGF12, FKBP15, FMN2, FNBP1, FRRS1L, FSIP1, G2E3, GABRB1, GALNT17, GALNT18, GALNT2, GATC, GCSAML, GFRA1, GLIS3, GNPTAB, GOLM1, GPATCH2, GPATCH8, GPC6, GPM6A, GRID1, GRM7, GRM8, GTPBP10, GXYLT2, HDAC9, HEATR5B, HEPHL1, HERC2, HK1, HLCS, HMGB1, HOPX, HS3ST3A1, HS3ST4, HSD17B2, HSPA12A, HTR2A, IBTK, IL5RA, INTS4, ITGA8, ITGAM, KATNAL2, KCNA2, KCNG2, KCNIP1, KCTD1, KHDRBS2, KIAA1958, KIF5B, L3MBTL3, LAMA2, LARGE1, LARP4, LARS1, LCMT1, LDB2, LIN54, LRP6, LRRC8C, LRRIQ4, LRRK1, LUC7L2, MAGI2, MAML2, MAP3K5, MAPKBP1, MCCC1, MCTP1, MDGA2, MED27, MEIOC, MILR1, MNAT1, MNMIP1, MORC3, MPRIP, MRPL39, MS4A15, MSH2, MSH3, MTUS2, MYCBP2, MYOF, NBPF10, NBPF11, NCALD, NCK1, NDUFAF6, NELL1, NEMF, NETO1, NFATC3, NIBAN2, NIPBL, NKAIN2, NLGN1, NLRP7, NLRP8, NME9, NPEPPS, NR3C2, NRDC, NRF1, NRIP1, NT5DC3, OSBPL10, P3H2, PACRG, PACS1, PAK6, PANK4, PCDH15, PCNX1, PDE10A, PDE11A, PDZRN4, PEX14, PGCKA1, PHACTR1, PHAX, PIBF1, PIKFYVE, PLA2G5, PLCL2, PLD5, PLPPR1, PLS1, POLR3C, POU2F1, POU6F2, PPIL3, PPIL4, PPP1R13B, PPP1R21, PRCC, PRDM5, PRKAR2A, PRKCA, PRKRA, PRMT3, PRUNE2, PSIP1, PTPRD, PTPRE, PTPRF, PTPRJ, PWP1, PWWP2A, QRSL1, R3HDM1, RAB11FIP3, RAB2A, RABEPK, RABGAP1L, RALGAPA1, RASGRF2, RBFOX1, RBFOX3, RBM47, REL, RERE, RGS22, RGS7, RIOK2, RMDN1, RMND5A, RMND5B, RNF144A, ROCK1, RPAP3, RSPO2, RUNX1, SAMD4A, SAMD8, SART3, SBF2, SBNO2, SCAF8, SEC14L5, SEMA5B, SETX, SFSWAP, SGCD, SGCZ, SIDT1, SIK3, SIL1, SKAP2, SLC12A3, SLC14A2, SLC17A5, SLC24A4, SLC25A51, SLC27A2, SLC31A1, SLC35A3, SLC35F1, SLC4A10, SLC9A9, SLMAP, SMARCAD1, SMOC2, SMURF2, SMYD1, SND1, SNRNP200, SNX25, SPATA9, SSUH2, ST7, STAG1, STAU2, STOX1, STRN, SYCP2L, SYNCRIP, SYT1, SYT14, TACC2, TAFA2, TAOK3, TARP, TASP1, TCF12, TDRD5, TECRL, TENM2, TENM4, TESK2, TEX2, THADA, THNSL2, TIAM2, TIPE3, TIPRL, TMEM260, TMTC2, TNFRSF19, TPGS2, TPTE, TRAM2, TRIM5, TSHZ2, TTC33, TTC39C, TUBGCP5, TUT4, TYW1, UBA52, UBE2G1, UBE2L3, UBE2L6, UBE2V2, UBE3C, USP18, UTP6, UVRAG, VAMP5, VASH1, VOPP1, VWA3B, VWA8, WBP1L, WDFY2, WDR91, WNT9A, XPNPEP3, ZAN, ZBTB35, ZCCHC7, ZDHHC2, ZFR, ZNF169, ZNF236, ZNF287, ZNF385B, ZNF430, ZNF510, ZNF534, ZNF575, ZNF627, ZNF782, ZNF839, ZSWIM8, ZWILCH, ZYG11B, ZZEF1

Column: pone.0095875.s013.xls-SC_NOR_24_hypo-threeUTR_regions_hg18
Genes (9): ADAMTS6, ANXA2, CRNKL1, HEPHL1, HSD17B2, SMYD4, STC1, THADA, ZSWIM3

Column: pone.0095875.s013.xls-BP_NOR_9_hyper-promoter_regions_hg18
Genes (111): ABCC4, AFP, AKAP19, ALDH1A1, ALPK1, APH1B, APOL5, ARHGAP29, ARHGAP42, ARHGAP9, ART3, BCAT1, C1QB, CADPS, CAPSL, CAPZA2, CAVIN2, CD160, CDH13, CFC1B, CHDH, CHEK1, CLRN1, CNGA3, COL1A2, CPN1, CPNE2, CRTAC1, CSF2RB, CXCL5, CYP4X1, DAAM2, DMRTA1, DOCK2, DPP4, EPAS1, ESX1, FOXP1, GJA3, GPRC5A, GRB7, HEG1, HEPACAM2, HOXA3, HPGD, HSD3B1, IER5, IGDCC4, IL17RD, IL18, IL1RN, IP6K3, KCNJ5, KIT, KRT18, KRT74, KRTAP5-11, LAYN, LCE6A, LGALS2, LHX6, LMO1, LPAR1, LRTM1, LYPD3, MS4A14, MYOD1, NDNF, NOX3, NPY, OAS3, OLAH, OPN5, PARPBP, PLAT, PLEKHF1, PPP1R14D, PRAME, PROC, PRPH, PTGDR, PXK, RCL1, REN, RFTN2, SALL3, SCGB1D1, SCGB3A1, SCPEP1, SELENOP, SFRP1, SHROOM1, SLC23A1, SLC28A3, SLC8A1, SPEF2, SPINK8, SPON1, SPON2, STARD13, TEKT4, TEX2, TMC3, TMCC2, TNFAIP3, TRPC6, UCP1, UGT2A1, VPS8, WEE1, WFDC9

Column: pone.0095875.s013.xls-BP_NOR_9_hyper-fiveUTR_regions_hg18
Genes (35): ABCC4, ADGB, ADIPOQ, ALPK1, APOL3, CAVIN2, CCL28, CD160, CLRN1, CPNE2, CSF2RB, CYP4X1, DAB1, DOCK2, EPAS1, EPHX2, FOXN4, GALNT6, IL1RN, IP6K3, KRT18, KRT74, LRTM1, PARPBP, PDE8A, PLEKHF1, PPP1R14D, RBM46, RCL1, SCML4, SHROOM1, SULF1, TLR5, TMCC3, TNS1

Column: pone.0095875.s013.xls-BP_NOR_9_hyper-exon_regions_hg18
Genes (211): ABCC2, ABCC4, ABTB3, ACAA2, ACOXL, ACSM1, ADAM28, ADAMDEC1, ADGB, ADGRF1, ADIPOQ, AFP, AGBL1, ALDH1L1, ALKAL1, ALPK1, AMPD3, ANKUB1, APOL3, APOLD1, AQP3, ARHGAP19, ARHGAP42, ARHGAP9, ASB15, ASPH, BCL2L15, BMP5, C1orf141, C5orf47, CALHM5, CAVIN2, CCDC14, CCDC150, CCDC63, CCL28, CD160, CD36, CD55, CD6, CDYL, CEACAM16, CEACAM18, CFAP43, CLEC2A, CLIC5, CLRN1, CLTCL1, CNGB1, COL15A1, COL24A1, COLEC12, COQ2, CPNE2, CR1, CSF2RB, CUBN, CXCL2, CYP2A6, CYP2C8, CYP4X1, DAAM2, DAB1, DCC, DDX60L, DENND1B, DENND2C, DIP2B, DNAH10, DNAH14, DNAH6, DNAH9, DNMBP, DOCK2, DYNAP, DYTN, EFCAB3, EGF, ENPP2, EPAS1, EPB41L4A, EPHX2, ERAP2, ERP27, EYA2, F9, FANCD2, FHIT, FMO2, FOXN4, FYCO1, GALNT6, GAS2L3, GATA4, GLIS1, GOT1L1, GPR149, GREM2, GUCY1A1, HMCN1, HTR3C, HTR4, HTRA1, IFIT2, IKZF1, IL17RB, IL1RN, INSRR, IP6K3, ISM2, ITGB3, ITGB6, ITGB8, KCNIP1, KCNJ15, KIAA1755, KIF18A, KIT, KLHL1, KRT18, KRT74, KRTAP5-11, L3MBTL3, LEPR, LHCGR, LHX6, LIN28B, LIPC, LIPG, LMX1B, LRP2, LRRIQ1, LRTM1, M1AP, MATN3, METTL4, MINDY1, MS4A7, MSI1, MYF6, MYO1E, MYO6, NME8, NREP, OLFML3, ONECUT1, OPN5, OVCH1, PAPPA, PAPPA2, PAPSS2, PARP9, PARPBP, PDE8A, PLD1, PLEKHF1, PLK4, PNLDC1, POU6F2, PPP1R14D, PREX1, PROC, PRUNE2, RALGAPA2, RASSF8, RBM27, RBM46, RBMS3, RCL1, RGL3, SALL3, SCARA5, SCGB2A2, SCGB3A2, SCML4, SCN10A, SFRP4, SH3TC2, SHROOM1, SHTN1, SIRPB2, SKAP2, SLC14A2, SLC15A2, SMIM3, SNX20, SOAT2, SPEF2, SPINK1, SPINK7, STAB2, SULF1, SYNE2, TFEB, TIMD4, TLL2, TLR4, TLR5, TMC3, TMCC3, TMEM63A, TNS1, TOPAZ1, TRDMT1, TYMS, UTRN, VSTM4, VWA3B, VWDE, WDR49, WDR76

Column: pone.0095875.s013.xls-BP_NOR_9_hyper-intron_regions_hg18
Genes (912): ABCC2, ABCC4, ABCC8, ABCG2, ABTB3, ACAA2, ACAN, ACOXL, ACSM1, ACSS1, ACSS2, ACSS3, ADAM12, ADAM19, ADAM23, ADAM28, ADAMDEC1, ADAMTS12, ADAMTS19, ADAMTS20, ADAMTS3, ADAMTS5, ADARB2, ADCY5, ADGB, ADGRF1, ADGRF4, ADGRG6, ADGRL4, ADGRV1, ADIPOQ, ADK, AFF3, AFG2A, AFP, AGBL1, AGBL4, AKAP19, AKR1C3, ALDH1L1, ALK, ALKAL1, ALPK1, AMOTL1, AMPD3, ANGPT1, ANK1, ANKFN1, ANKRD22, ANLN, ANO3, ANO6, ANXA10, ANXA2, AOAH, AP3B1, APBB2, APOL3, AQP3, ARHGAP18, ARHGAP19, ARHGAP24, ARHGAP29, ARHGAP42, ARHGAP6, ARHGAP9, ARHGEF26, ARHGEF3, ARHGEF38, ARID2, ARSK, ART3, ASB15, ASIC2, ASPH, ATP11A, ATP8B4, AUH, AUTS2, BANK1, BARD1, BAZ1A, BAZ2B, BBS9, BBX, BICC1, BLVRA, BMP5, BMPER, BMPR1B, BNC2, BRINP3, BRIP1, BTBD16, C1QTNF7, C1QTNF9, C5orf47, CA13, CACHD1, CACNA2D3, CALN1, CAMKMT, CAMTA1, CAPN14, CASR, CASS4, CAVIN2, CBLB, CCBE1, CCDC14, CCDC146, CCDC150, CCDC169, CCDC171, CCDC178, CCDC39, CCDC63, CCDC73, CCDC91, CCL28, CCNB2, CCSER1, CD160, CD163L1, CD55, CD6, CDH1, CDH12, CDH17, CDH18, CDH4, CDIN1, CDK14, CDK15, CDKN3, CDYL, CEACAM16, CEACAM18, CEACAM21, CECR2, CENPE, CEP128, CEP162, CEP70, CFAP210, CFAP299, CFAP43, CFAP44, CFAP54, CFAP61, CFAP77, CFAP95, CFTR, CGNL1, CHEK1, CHMP4C, CHST3, CHST9, CIMIP6, CLDN10, CLEC18A, CLEC18B, CLEC18C, CLEC2A, CLIC4, CLIC5, CLMN, CLMP, CLNK, CLRN1, CLRN2, CLTCL1, CNBD1, CNGB1, CNIH3, CNTLN, CNTN5, CNTNAP2, CNTNAP5, COBLL1, COL14A1, COL15A1, COL19A1, COL21A1, COL22A1, COL23A1, COL24A1, COL25A1, COL4A6, COLEC12, COQ2, CPA6, CPNE2, CPNE4, CPNE8, CPQ, CPVL, CR1, CRADD, CREB5, CRHBP, CROCC, CSF2RB, CSMD2, CTBP2, CTNNA2, CTNNA3, CTPS2, CUBN, CXCL2, CYP2A6, CYP2A7, CYP2C8, CYP4X1, CYP51A1, CYTH4, DAAM2, DAB1, DACH1, DAPL1, DCC, DCDC1, DCDC2, DCHS2, DDX47, DDX59, DDX60L, DEFB110, DENND1B, DENND2B, DENND2C, DEPTOR, DIP2B, DISC1, DKK2, DLEU7, DLG2, DMC1, DMRTA1, DNAH10, DNAH11, DNAH14, DNAH5, DNAH6, DNAH9, DNAI3, DNAJC5B, DNMBP, DOCK10, DOCK2, DOCK5, DOK2, DPF3, DPP10, DPP6, DPYD, DRC11, DTNBP1, DUSP22, DYTN, EBF1, EDAR, EFCAB3, EFEMP1, EFHC1, EGF, EHHADH, ELAPOR2, ELF1, ELF2, ELMO1, ELOVL7, ENOX2, ENPP2, ENTPD1, ENTPD5, EPAS1, EPB41L4A, EPHA6, EPHB1, EPHX2, EPS8, EPSTI1, ERAP2, ERBB4, ERG, ERN2, ERP27, ESR1, ESR2, ESRRG, EVA1A, EXOC4, EYA2, EYA4, EYS, F13A1, FAM107B, FAM114A1, FAM163A, FAM174B, FAM222A, FAM47E, FANCC, FANCD2, FAS, FBN2, FBXL7, FERMT2, FGD4, FGF13, FGGY, FHIP1A, FHIT, FILIP1, FIRRM, FOXN4, FOXP1, FRMD4B, FSTL5, FYCO1, GABPB1, GABPB2, GABRR3, GALNT10, GALNT6, GAS2L3, GAS7, GATA4, GDPD4, GFRA1, GHR, GJA3, GLI2, GLI3, GLIS1, GLIS3, GLYATL3, GML, GNAL, GOLIM4, GOPC, GOT1L1, GPC5, GPR149, GPR39, GRAMD1C, GRB10, GREB1L, GRHL2, GRIA4, GRID1, GRID2, GRIK4, GRM1, GRM8, GSG1L, GTF2A1L, GUCY1A1, GUCY1A2, HAPLN1, HARBI1, HCRTR2, HDAC9, HDC, HEATR4, HECW1, HELLS, HEPACAM2, HHAT, HIBADH, HIP1, HIPK2, HMCN1, HMGA2, HMGCLL1, HNF1B, HNF4A, HNF4G, HOXA3, HOXC4, HOXC5, HOXC6, HPSE2, HS3ST3B1, HS3ST4, HS3ST5, HS6ST3, HSD17B3, HSD3B1, HTR3C, HTR4, HTRA1, IFIT2, IFNLR1, IGDCC3, IGF2BP3, IGSF21, IKZF1, IL17RB, IL17RD, IL18, IL1RN, IMMP2L, INMT, INPP4B, INSRR, INSYN2B, INTS9, INTU, IP6K3, IQUB, IRAG1, ITGA11, ITGA2, ITGA9, ITGAV, ITGB3, ITGB5, ITGB6, ITGBL1, ITPR2, ITPRID1, JPH2, KAT2B, KATNIP, KAZN, KCNAB1, KCNB2, KCND2, KCNH5, KCNH8, KCNIP1, KCNJ1, KCNJ15, KCNJ5, KCNT2, KCTD8, KIAA1217, KIAA1755, KIF13A, KIF13B, KIF18A, KIF26B, KIF4A, KIF6, KIFC3, KIT, KIZ, KLHL1, KMO, KRT18, KRT74, KRT8, KSR2, LACTB2, LAMA2, LAMA4, LCP2, LDLRAD3, LEF1, LEKR1, LEPR, LGR5, LGR6, LHCGR, LHFPL2, LHFPL3, LHFPL6, LHX6, LHX9, LIN52, LIPA, LIPC, LIPG, LMBR1, LMO7, LMX1A, LPAR1, LPAR3, LPP, LRBA, LRMDA, LRP2, LRRC4C, LRRC52, LRRC71, LRRIQ1, LRTM1, LTBP1, LUZP2, LVRN, LYPD6B, M1AP, MACC1, MACROD2, MACROH2A2, MAD1L1, MAGI1, MAGI2, MAML3, MAP1B, MAP4, MAPKAPK2, MARCHF1, MARCHF3, MARCHF8, MATN3, MBNL3, MBP, MCC, MECOM, MEGF10, MEGF11, MEIS2, METTL4, MGAT5, MINDY1, MIPOL1, MME, MND1, MOXD1, MROH9, MS4A14, MS4A7, MSI1, MSI2, MTAP, MTBP, MVB12B, MYBL1, MYO1E, MYO3B, MYO5B, MYO6, MYOM1, MYOZ3, NAALAD2, NAALADL2, NBPF11, NCALD, NCKAP5, NDE1, NDST4, NDUFAF6, NECTIN4, NEDD4, NEK10, NEK7, NELL1, NFE2L2, NFIA, NIBAN1, NINJ2, NKAIN3, NLGN1, NME8, NOS2, NPAS3, NPFFR2, NPSR1, NRG1, NRG4, NSUN7, NTM, NTN1, NTRK1, ODAD2, OMA1, ONECUT1, OPN5, OPRPN, OR51E2, OR9Q1, OVCH1, P4HA3, PALLD, PALM2AKAP2, PAMR1, PAPPA, PAPPA2, PAPSS2, PARD3, PARD3B, PARL, PARP9, PARPBP, PAWR, PAX5, PBX3, PCBP3, PCDH15, PCSK5, PDE11A, PDE3A, PDE4B, PDE8A, PDGFD, PDGFRA, PDGFRL, PGM5, PIGK, PIGN, PKHD1, PLA1A, PLA2R1, PLAAT5, PLAC1, PLCB4, PLCE1, PLCG2, PLCL1, PLCL2, PLCXD3, PLCZ1, PLD1, PLD5, PLEKHA7, PLEKHB2, PLEKHF1, PLEKHG1, PLK4, PLPP3, PLPPR1, PLSCR5, PLXDC2, PLXNC1, PNLDC1, PNLIPRP3, POLA1, POLE, POTEH, POU6F2, PPP1R14D, PPP2R2A, PRB4, PRDM6, PREX1, PRIM2, PRIMA1, PRKCH, PRKCQ, PRKG1, PRKN, PROC, PRR5L, PRSS50, PRTG, PRUNE2, PSTPIP2, PTGER2, PTHLH, PTN, PTP4A1, PTPRC, PTPRM, PTPRT, PXDNL, PXK, PXN, PYGL, R3HCC1L, RAB17, RAB27A, RAD54B, RAG1, RALGAPA2, RANBP17, RASSF8, RBBP8NL, RBM46, RBM47, RBMS3, RCL1, RELN, RELT, REN, RERG, RGL3, RGS17, RGS6, RHBDD1, RHOJ, RMND5A, RNF130, RNF144B, RNF17, ROR2, RORB, RPS6KA5, RRBP1, RSPO4, RUNX1, SAA2, SACK1D, SALL3, SAXO1, SCARA5, SCFD2, SCGB1D1, SCGB2A2, SCIN, SCML4, SCN10A, SCN11A, SCN5A, SDK1, SDR9C7, SELENOP, SELL, SEMA5A, SEMA6D, SERINC5, SERPINB10, SGCZ, SH2D4B, SH3D19, SH3PXD2B, SH3RF1, SH3TC2, SHB, SHC4, SHROOM1, SHTN1, SIAH1, SIRPB2, SKAP1, SKAP2, SLC14A2, SLC15A2, SLC16A10, SLC16A12, SLC17A1, SLC17A8, SLC1A3, SLC22A13, SLC22A23, SLC24A3, SLC25A17, SLC25A21, SLC28A3, SLC30A10, SLC30A8, SLC35F3, SLC35G1, SLC39A11, SLC41A2, SLC45A2, SLC9A9, SLC9C1, SLCO1B1, SLIT3, SLX4IP, SMAD9, SNTB1, SNTG2, SNTN, SNX20, SNX29, SOAT2, SOHLH2, SORCS2, SOSTDC1, SOX5, SP140L, SPAG16, SPAG17, SPATA13, SPATA6, SPEF2, SPINK1, SPINK7, SPINK8, SPO11, SPOCK1, SPON1, SPSB1, SPSB4, SPTLC3, SRBD1, SRSF5, SSPN, SSUH2, ST6GALNAC3, STAB2, STAC, STARD13, STK3, STK32B, STK33, STON2, STPG2, SUCLG2, SUGCT, SULF1, SUMF1, SUSD6, SYN3, SYNE2, SYNPR, SYT2, TAB3, TANC1, TBC1D22A, TBC1D31, TBCK, TBL1X, TBX18, TBX20, TCF15, TECTA, TENM2, TEX2, TFDP2, TFEB, TGFA, TGM5, THEMIS, THSD4, THSD7A, THSD7B, TICRR, TIGIT, TIMD4, TINAG, TLK1, TLL1, TLL2, TLR4, TLR5, TMC3, TMCC2, TMCC3, TMCO4, TMEM117, TMEM131L, TMEM154, TMEM182, TMEM63A, TNFRSF10C, TNFSF11, TNS1, TNS3, TOPAZ1, TP63, TPD52, TPH2, TPK1, TPRG1, TRABD2A, TRHDE, TRIM16, TRIM2, TRPC3, TRPC4, TRPC7, TRPM3, TRPM6, TSHR, TSHZ2, TSPAN11, TSPAN15, TSPAN8, TTC27, TTC29, TTPA, TYMS, UBXN2A, UGT1A10, UGT1A6, UGT1A7, UGT1A8, UGT1A9, UGT2A1, UGT8, ULK4, UNC13B, UNC13C, UNC5D, USH2A, USP54, UTRN, VAV3, VMP1, VPS13B, VRK2, VSTM4, VTI1A, VWA3B, VWC2L, VWDE, WDFY2, WDFY4, WDR33, WDR49, WDR76, WWOX, WWP2, XRCC4, ZBTB20, ZMIZ1, ZNF215, ZNF280D, ZNF385D, ZNF395, ZNF407, ZNF423, ZNF521, ZNF536, ZNF710, ZNF804B, ZNF808

Column: pone.0095875.s013.xls-BP_NOR_9_hyper-threeUTR_regions_hg18
Genes (64): ACAA2, ADAM28, ADAMDEC1, ADGRF1, APOLD1, AQP3, ARHGAP9, ASB15, BCL2L15, C1orf141, C5orf47, CALHM5, CCDC63, CD36, CD6, CEACAM16, CLIC5, CLRN1, CNGB1, CXCL2, CYP2A6, DENND1B, DYNAP, ERP27, F9, FHIT, FMO2, GPR149, GREM2, GUCY1A1, HTR3C, ISM2, ITGB3, ITGB8, KCNJ15, KRTAP5-11, L3MBTL3, LIN28B, LIPG, LMX1B, M1AP, MINDY1, MS4A7, MYF6, MYO6, OLFML3, ONECUT1, OVCH1, RASSF8, RBM27, RGL3, SCGB3A2, SFRP4, SH3TC2, SHTN1, SMIM3, SNX20, SPINK1, SPINK7, TFEB, TLR4, TRDMT1, VSTM4, VWA3B

Column: pone.0095875.s013.xls-BP_NOR_9_hypo-promoter_regions_hg18
Genes (580): ABCF2, ABHD13, ACAD8, ACAD9, ACBD3, ACSF2, ACSL6, ACTL7A, ACTN2, ACTR2, ADAM2, ADAMTS13, ADAMTS15, ADGRA2, ADGRB2, ADPRHL1, ADSL, ADTRP, AGPAT3, ALDH1B1, ANAPC5, ANKH, ANKMY1, ANKRD42, ANKRD6, AP4B1, APBA1, APOBEC3C, ARF1, ARFGEF1, ARGLU1, ARK2N, ARL2, ARMC1, ARPC3, ARPP21, ASCL2, ASPNAT, ATAD2B, ATAD3A, ATOSB, ATP13A4, ATP1A3, ATP2B2, ATP8B1, ATP8B3, ATRIP, ATXN2L, ATXN7L1, BAK1, BATF, BBOF1, BECN1, BICD2, BIN3, BLTP3B, BMAL1, BMP3, BNC2, BROX, BUB1, C12orf42, C1GALT1, C20orf173, CAB39, CACNA1C, CACNA1G, CACNA1S, CACNB2, CACNB3, CALML6, CAMK2B, CAMKK2, CARS1, CASP8, CC2D1B, CCDC43, CCDC62, CCDC74B, CCDC83, CCDC88C, CCM2, CCNE1, CCNT1, CD276, CD8A, CDAN1, CDH10, CDK5RAP3, CENPF, CEP89, CEPT1, CFAP141, CFAP157, CFAP221, CHD1, CHD5, CLASP1, CLDN5, CLK1, CLK2, CLPB, CLSTN1, CNKSR1, CNOT12, CNTD1, CNTROB, COA3, COIL, COQ9, CORO2A, COX14, COX8A, CPLX2, CPNE8, CPSF1, CPSF4, CSF1R, CSMD1, CSNK1D, CSNK1E, CTBP1, CTCF, CTSF, CXCR1, CYGB, CYP51A1, DAB2IP, DACT3, DAD1, DALRD3, DBR1, DCXR, DDX42, DECR2, DENND2B, DGKZ, DHX58, DLL3, DNMT1, DOHH, DOLPP1, DROSHA, DUS3L, DUSP28, DYNC1LI1, E2F5, EIF3A, EIF3K, ELAPOR1, ELK4, ENDOV, EP300, ERAL1, ERCC6, ESRRG, ETAA1, EVA1C, EVL, EXO5, EXOC6, EYA2, FAM120A, FAM177B, FAM204A, FAM86B2, FBF1, FDXR, FLRT1, FLT1, FLT4, FN1, FOXJ3, G3BP2, GABRA4, GALNT9, GARIN6, GATB, GDNF, GGACT, GIGYF2, GJA4, GK5, GLB1L3, GPR107, GPR157, GPR87, GRIN3A, GRINA, GRIP2, GSK3B, GTF3C5, GUF1, H2AZ1, HACD1, HARS1, HAUS5, HBS1L, HECTD3, HHLA2, HIBCH, HMGXB3, HNRNPA1L2, HNRNPM, HOMER2, HP, HP1BP3, HTR1E, ICAM3, IFI6, IFIT1, IFNA5, IQSEC1, ITSN1, JAK1, JMJD1C, JMJD4, KATNAL2, KCMF1, KCNA2, KCNAB3, KCNE3, KCNJ12, KCNJ15, KCNJ4, KCNJ5, KCNK7, KCTD3, KDM1B, KIAA0825, KIAA1614, KLHDC4, KLHL3, KLK13, KRTAP10-1, KRTAP10-5, KRTAP8-1, LIG1, LIG4, LIM2, LMBR1L, LMO7, LRCH3, LRP3, LRRC71, LSM10, LSM14B, LTA4H, LTK, LUC7L, LYRM2, LYSMD2, LZIC, MACF1, MALSU1, MAMSTR, MAP3K13, MAP3K6, MAP7, MAPK1, MAPK13, MAPK15, MAPK9, MARCHF10, MARCHF7, MCCC1, MCM3AP, MCMDC2, MCRS1, MED11, MED28, MEMO1, MESP1, MESP2, MGAT4B, MGRN1, MICAL3, MICU1, MKNK1, MMS22L, MORC1, MORC3, MOSPD1, MPP3, MPPE1, MPRIP, MRPL43, MSH3, MTCL1, MTLN, MTMR3, MTOR, MTPAP, MUS81, MVB12A, MYL11, MYO3A, MYO5A, MYO9B, MYT1L, MZF1, NAA60, NAALAD2, NAV2, NBPF9, NCR3LG1, NDEL1, NDUFAF3, NEBL, NEK9, NEXN, NFASC, NFKB1, NIBAN3, NLRP5, NMNAT1, NMT1, NPHP3, NPL, NR1D1, NRXN3, NSMCE1, NSUN2, NTHL1, NTSR1, NXF3, OR2A12, OR2T5, OR4E2, OR5T1, OXR1, PAK4, PAK6, PAPOLG, PARL, PARP10, PBRM1, PCDHB1, PCDHGA8, PCNT, PCP2, PDE4C, PDLIM7, PDS5A, PDZD2, PEG3, PFAS, PFDN1, PGAP4, PHLPP2, PHRF1, PIN1, PIP4K2C, PKD1L2, PKM, PLCG2, PLEKHA4, PLEKHG5, PLXNA2, PNISR, PNKD, PNLDC1, POLE, POLR1B, POMGNT2, POTEB, PPARG, PPFIA4, PPID, PPP1R15A, PPP1R21, PPP2R5C, PRCD, PRDM2, PRKACG, PRKAR1A, PRKCI, PRKCSH, PRKN, PRMT8, PRPSAP2, PRR5, PRR5-ARHGAP8, PSAP, PSMC1, PSMC5, PSME3, PSPC1, PTP4A2, PTPRR, PURG, PWWP3B, RAB11FIP3, RABEPK, RASGRF1, RASIP1, RASSF1, RASSF5, RBM5, RCC1L, RDH12, RETREG3, REXO4, RFLNA, RGS3, RNASEH2C, RNF121, RNF130, RNF185, RNF31, RNMT, RPE, RPL13A, RPRD1B, RPS14, RPS16, RPS6KA4, RSF1, RTL6, RUNDC3B, S100A7A, SAGE1, SAMD14, SATB2, SBNO1, SCIN, SCML4, SCO2, SCUBE2, SDK2, SEC16A, SEC63, SERPING1, SERTAD3, SETBP1, SETD6, SGSM1, SHBG, SHROOM3, SIPA1L2, SLC12A8, SLC15A1, SLC16A12, SLC16A13, SLC25A1, SLC26A6, SLC35E2B, SLC37A1, SLC44A2, SLC44A5, SLC45A4, SLC7A2, SLC9A1, SLF1, SMAP1, SMIM13, SMYD4, SNRNP35, SNRNP70, SNX11, SNX15, SPART, SPEG, SPG21, SQSTM1, SRCAP, SRP72, ST3GAL1, ST3GAL2, STARD3, STRIP1, STXBP2, SUFU, SUGP1, SUPT5H, SYBU, SYNE2, SYT10, SYT15, TADA3, TAF12, TAF7, TBC1D12, TBCE, TERF2IP, TFR2, TICAM1, TIGD6, TJAP1, TLE3, TMED10, TMED5, TMEM101, TMEM132A, TMEM132D, TMEM150B, TMEM186, TMEM214, TMEM270, TMUB2, TNFSF11, TNRC6A, TNS4, TOMM20L, TPM2, TRAPPC1, TRIM33, TRIM41, TRIO, TRMT61B, TTC16, TTC5, TTI1, TUBA8, TVP23A, UBA52, UBE2T, UBL5, UBR4, UFD1, UNC13B, UQCC4, UROD, USP30, USP31, USP48, VKORC1L1, VOPP1, VPS13D, VPS45, VPS53, WASHC2C, WDR24, WDR5, WDR59, WDR74, WWC1, XKR3, XRN2, ZBTB43, ZBTB48, ZC3H13, ZC3H18, ZDHHC23, ZDHHC3, ZDHHC5, ZFAND2B, ZFP3, ZFP90, ZFR2, ZNF10, ZNF114, ZNF136, ZNF180, ZNF207, ZNF224, ZNF239, ZNF273, ZNF334, ZNF383, ZNF385B, ZNF473, ZNF483, ZNF496, ZNF512, ZNF558, ZNF564, ZNF629, ZNF658, ZNF660, ZNF695, ZNF70, ZNF709, ZNF717, ZNF750, ZNF774, ZNF784, ZNF80, ZNF846, ZNF862

Column: pone.0095875.s013.xls-BP_NOR_9_hypo-fiveUTR_regions_hg18
Genes (204): ACTN2, ADAM2, AGAP5, AGPAT3, ALDH1B1, ANAPC5, ANKH, ANKRD6, ANKS1A, AP4B1, API5, ARHGEF11, ASH2L, ATP2B2, ATXN7L1, BACH1, BAK1, BATF, CACNA1C, CACNA1S, CACNB2, CAMKK2, CCDC57, CCDC88C, CCR6, CDAN1, CERS3, CFAP141, CHD5, CLASP1, CLSTN1, CNOT12, CNTD1, COQ8A, CORO2A, CPVL, CSNK1D, CTBP1, CTCF, DAG1, DAGLB, DDX42, DDX55, DECR2, DMRTA2, DNMT1, DRC4, DROSHA, DZANK1, ECM1, EIF3A, EIF4B, ERCC6, ERMP1, ESYT2, EVL, EXD3, EYA2, FAM177B, FAM90A1, FAT3, FBF1, FBH1, FBXO36, FCAR, FLYWCH1, FN1, GARIN6, GBA1, GCNT7, GDNF, GGA3, GPR161, GRAMD1B, GSDME, GTF2IRD2B, HARS2, HECTD3, HP, HTR1E, ICAM3, IGBP1C, IQSEC1, KATNAL2, KCNB2, KCNE3, KCNIP1, KCNJ15, KLHDC4, KRTAP10-1, KRTAP8-1, LDLR, LIMS1, LRRC49, LSM10, LTK, LZIC, MACF1, MAGI1, MAMSTR, MAP3K14, MAPK9, MARCHF10, MBP, MEIG1, MKNK1, MORC1, MPRIP, MTF1, MTIF2, MTOR, MYO16, MYO9B, MYT1L, NAA60, NAV2, NFASC, NFKB1, NIBAN1, NIM1K, NLRC4, NOL4L, NPEPPS, NPHP3, NRG3, NSUN2, OSBPL5, PBK, PCNT, PEG3, PHLPP2, PLA2G6, PLXNA2, POLE, PRCD, PRDM2, PRR35, PSME3, PTPA, RAB5C, RAMAC, RBM6, RETREG3, RNASEH2C, RNASET2, RPL13A, SAGE1, SHMT1, SIPA1L2, SIRT1, SLC15A1, SLC30A5, SLC7A2, SLC9A1, SLF1, SMARCA2, SMIM13, SNAP47, SNRNP35, SNRNP70, SORBS1, SPAG7, SPIRE1, SRCAP, SYBU, SYNE2, TBC1D28, TBCCD1, TFIP11, TIAM2, TIGD7, TIMM44, TLE3, TMEM132A, TMEM150B, TMEM270, TNIP2, TNRC6A, TNS4, TRIM37, TRIM41, TSC2, TSG101, TTC7A, TUBA8, TXLNB, UMODL1, USP30, USP6, WDR24, WDR35, ZC3H13, ZIM2, ZNF114, ZNF177, ZNF239, ZNF334, ZNF383, ZNF445, ZNF585B, ZNF662, ZNF667, ZNF750, ZNF80
